Paper: PMC12884547
Source: Rummagene, which extracts columns of genes from supplementary tables. Genes are given as human symbols even where the study used another organism, and not in the table's order.

Column: v1.xml-Table_1-Gene
Genes (6): ACE, ACE2, ADAM17, AGT, AGTR1, CYP11B2
